Paper: PMC7611047
Gene lists read by software from the paper's tables and supplementary files (Rummagene). Names were converted to human gene symbols, whatever the organism studied; row order is not kept.

Column: EMS85150-supplement-Supplementary_tables.xlsx-Table_2_sICB_response-ENSG_gene
Caption: across an initial cohort of 55 patients treated with sICB (n=40) or cICB (n=15, **Supplementary Table 1**)
Genes (668): MT2A HIC2 TROAP KCNK5 TYMS C1R MCM10 SLC29A1 ASF1B ZFP41 TNFRSF9 C4orf46 ZWILCH GGH MYO7A ASPM NME1 ENO1 SHMT2 NUP37 KIF18B MGA ITGAE ZNF160 GOLGA3 ZNF549 MELK RRM2 ING5 KIF18A ARPC1B CDCA7L STXBP1 SKA3 STXBP4 CBFA2T2 BAIAP3 PLK4 ANKRD6 SESN1 PPP1CA CBX7 ANK3 CTNNAL1 HMGB1 UQCRC1 KIF3A RTRAF BARD1 CDK20 EPSTI1 NQO1 ALG14 LRRC28 DCTN6 NT5E WDR6 ZNF541 SHMT1 ANLN UBE2T C18orf32 HROB TUBG1 ATP5F1B DDIT4L TNRC6C KIF7 NBPF3 NFX1 EVC TMEM63A RACGAP1 LAP3 ZNF136 ZNF510 WDR62 TP73 SEMA3G NFRKB CAND2 CCZ1B KNL1 BBS2 DHFR HMMR AMIGO1 SNRNP25 TRIM59 UBE2D3 SIPA1L3 FKBP3 ZNF285 MPDU1 PRDX1 CHN1 CDC123 SMIM43 DPP3 BMAL2 SPSB1 SACK1D SUMO1 NDUFB3 UBE2C GINS1 P3H3 ACAT1 ZNF382 KIF4A CENPX CDKN2C HAUS1 ALS2CL COTL1 TUBB NUSAP1 FHIP1B TTK MCM7 DSC1 DBNDD1 ZFYVE9 UHRF1 PSME2 CDKN3 EXO1 MRPL28 NPTXR PUDP E2F7 NUDT1 ZFP14 TXN TAS2R5 TTC9 MTFR2 BUB1B AURKB POLA2 POC1A RPAP1 PAICS EZH2 SKA1 ZNRF1 ZCCHC14 TSPAN18 COX5A MYOM1 SNRPD1 CDC25A ZNF398 ALYREF SHCBP1 ANAPC15 PSMA3 PPP1CC NEIL3 CENPH CCNE1 NBPF1 TRIP13 BZW2 MPHOSPH8 ABL2 DSCC1 PDE7A CNP YPEL4 DNAJC9 TAF1 IL7R CBX3 PRC1 IL18R1 ZNF550 LMNB2 SAPCD2 E2F2 KCNC4 CDCA3 NFXL1 LDLRAP1 CENPM RTCA NCAPG2 CDAN1 DOCK7 SPATS2L PSMB10 GINS2 YWHAE OIP5 PDIA6 TEX30 YWHAQ ZDHHC11B POLQ AKT3 H2AX RCC2 CHAF1B PCLAF MCM4 BCAT1 KLHL32 ETFA MSC LDHA UBE2A RAD23B ETV1 ZNF585A PDGFB STIL ANP32E PAQR4 CCNA2 CENPN CCNB2 CHEK2 NABP2 CHI3L2 GYS1 ITGA3 SMIM10L2A XRRA1 CDC14A ROBO1 MRPL37 MCM5 XXYLT1 ASB1 RNF216 GTSE1 KANK1 HMGN2 HMGB3 TPI1 HAT1 CDCA5 RANBP1 HNRNPA2B1 REXO5 GATM MACIR TIRAP CDC20 SEMA4F MCM2 NBPF15 HNRNPA3 WDR37 H4C9 SPC25 CKAP2L GIPC3 WDR76 KDM4B CASP4 KCMF1 CEP68 CENPF IDH2 RAN EXD2 FANCA AKAP6 BUB1 HELQ MLH1 LMO7 ZNF268 COX8A HNRNPLL ZNF264 NCAPG SCCPDH FABP5 LXN DCUN1D5 SLC25A3 MTHFD1L ZNF525 BRD1 SCLT1 CIT UQCRC2 CD109 FBXO5 CDT1 NASP HPRT1 TIPIN H1-2 CACYBP PPM1K RPL39L PSMA1 GDAP1 BSDC1 PYCR1 COG1 ATP5F1C PFDN4 CEP15 SAAL1 ANXA2 FLT4 COPS3 PSMB2 AURKA DBF4 FHL2 CEND1 SDK2 RFC3 FCGBP NDC80 ADARB1 MCF2L CHAF1A AEBP1 HJURP PDE9A USP51 TSPAN17 RAD51 PCK2 ILF2 CNOT12 GAPDH ARPC3 MTCH2 EZH1 PPIF DNAJC6 TIMELESS CFL1 PSMB7 SLC35E2B CKS1B PRPF40B SLC25A5 KPNA2 MICAL3 TUBA1B PKMYT1 MAPK11 STRIP2 CRMP1 NPTX1 MCTS1 HNRNPAB DUSP4 RAD51AP1 KIF2C QPRT RUMY2 HEMGN PCNA GCNT4 CENPP PHLDB1 TPX2 ORC6 BRCA1 ZWINT BAK1 IFNG RPA3 DMC1 HELLS MZT1 ZNF630 ZC3H12C ESCO2 PPP3CB SUB1 SNX15 EBP CNTNAP1 MKI67 DHCR24 TOX2 CDCA8 CASC3 PIF1 PHLDA1 TSPAN14 CEP55 TICRR CTPS1 TAGAP BEND5 MLH3 ZNF528 RNASEH2B ARPC2 SYDE2 DSEL RCC1 ACACB CCT8 GMNN SLBP GTF3C6 ZFP3 PSMA4 ZNF623 SPART MYL6B CENPA ZNF568 CHEK1 HOOK1 EFHC2 ATG10 SPIRE1 SLC27A2 GNG5 CXCL13 FYCO1 MINDY1 ZMYND8 REC8 JPT1 WDHD1 ZNF862 PSMD2 SLC38A5 MTHFD2 MCM6 ANXA5 SPC24 NANS DEPDC1 HPDL COX7B UBR7 DTL NRM YEATS4 LMNB1 HMGA1 TRMT44 NT5DC2 DYNC2I2 RBBP8 TEDC2 CDCA4 ZNF844 RGS17 FITM2 SSBP2 ZNF84 SNRPG ACTG1 E2F8 MAIP1 CMC2 CIP2A ZBTB18 FGF9 MT1E CCNB1 GGCT CTLA4 CBX2 CHCHD3 E2F1 EXOSC9 TK1 USP19 AHCY GCH1 STOML2 ICA1 CABLES2 USB1 ORC1 DEPDC1B ZNF397 ACOT7 PRR11 CENPE VDAC3 SLCO4A1 CDKN2A MBD1 USP53 GCAT COPRS PPP1R13B LRRC59 PCNX2 CDC45 TMEM242 KIF23 ETV7 KIF14 MYBL1 PDCD1 HIGD1A KLHL36 TMEM106C HDGF SLC9A9 DUT PSMD14 LTBP2 PSMB3 MND1 TUBE1 PCDHGA6 PGAM1 TUBB4B SNX4 RYK PSMB1 PATJ UBE2L6 ISG15 LSM3 DSN1 TXNDC17 RMI2 TFDP1 MYBL2 PRAG1 ZNF506 ATP5F1A ZNF555 NCAPH LGALS1 CRTC1 AK2 ZFP28 TCF19 MICA PSMB8 RFC4 CD38 DYNLT2B ZNF554 LRATD2 SKA2 GINS3 HLA-DRB5 PHGDH CKS2 SCD CLN6 ZNF677 TPGS2 KNSTRN SMS FANCI EIF4H DLGAP5 PSMB6 ECT2 FAM111B GSTZ1 MTHFD1 ARMCX2 RBBP7 RECK OBSCN GLRX3 BCCIP ZNF274 KIF11 CDC6 RFC2 CD70 DIP2C TOP2A DDR1 GARRE1 CDCA2 RRM1 TIMM17A CCNF DNAJB11 CASP7 GPRASP1 ZFP62 AP1S1 CDCA7 HID1 ZNF347 SNRPE PTTG1 CDK5 TUBA1C GTF2IRD2 ESPL1 HMGB2 CENPU SLC1A4 TPPP ARHGAP11A BIRC5 RNASEH2A FEN1 KIFC1 RAI1 MTHFR DIAPH3 CENPW PSMA7 PSAT1 HLA-DRB1 LINGO3 SPAG5 BLVRA NLRP6 NUF2 CDC14B STMN1 MAD2L1 RAD54L MDH1 VDAC1 RAB38 DBI PLK1 LMCD1 POMP WSB2 ATP5MC3 PKD1 KIF20A CDK1 RANBP9 DONSON UBE2S PARPBP NUMA1 ZNF202 VRK1 DHX35 PLXNA1 PBK C17orf107 RFC5 CLSPN GINS4 TNFRSF13C SHANK1 PPM1G NEK2 H2AZ1 DERA APOBEC3B KIF15 HNRNPD ZSWIM5 ZC3H6 FOXM1 HKDC1 POLE2 NOP16 BRIP1 DECR1 ZSCAN18

Column: EMS85150-supplement-Supplementary_tables.xlsx-Table_2_sICB_response-Gene
Caption: across an initial cohort of 55 patients treated with sICB (n=40) or cICB (n=15, **Supplementary Table 1**)
Genes (669): HNRNPA3 TIMM17A RANBP1 NPTXR PLK1 HMGN2 UBE2C CIT CDK5 SNRPG YEATS4 AURKA MICA KANK1 FABP5 DSC1 ZNF528 CDCA7 HMGB2 ECT2 SKA3 PRC1 PCLAF RAN ESPL1 CDCA3 FITM2 GCNT4 QPRT HAT1 ZNF554 BIRC5 NQO1 HLA-DRB1 CCNA2 CEND1 LRRC28 CD109 GSTZ1 RRM1 HKDC1 NCAPG IDH2 AMIGO1 COX5A KIF18B ZWILCH PCNA NPTX1 PGAM1 CDKN3 ARMCX2 MCM2 ZNF862 PLK4 ZNF623 KLHL32 HID1 HIC2 E2F7 SLC9A9 KIF14 KPNA2 USP51 USP53 GINS1 ZSWIM5 KNL1 KIF11 ZNF844 COPS3 COG1 LGALS1 NOP16 SCCPDH ATP5F1B NEIL3 EZH2 SUMO1 ALS2CL TSPAN17 WDR6 TNRC6C ZNF264 MCM10 ZNF585A PPP3CB PSAT1 EXD2 UBR7 PDE7A ZC3H12C PRPF40B FLT4 PPP1R13B GYS1 UQCRC2 DUT DHX35 KDM4B MTCH2 ATP5F1A DECR1 CCNB1 CTLA4 RGS17 CDC14B STRIP2 COTL1 ARHGAP11A ANKRD6 GDAP1 PSMB7 PSMB2 AHCY C4orf46 ZSCAN18 MRPL37 TUBA1B MAD2L1 SESN1 RAD51AP1 CLSPN SEMA4F CDK20 ASPM CRMP1 GPRASP1 TIPIN NUDT1 TAS2R5 DYNC2I2 ARPC1B PIF1 MCTS1 ABL2 ACTG1 DDR1 LINGO3 CTPS1 ARPC2 ZNF568 LDHA NABP2 NBPF15 CDCA4 MT1E GTSE1 TXN MDH1 FAM111B MT2A CFL1 MTHFD1L DMC1 CLN6 GCH1 CNP TAGAP MTHFD2 BUB1B HPRT1 WDR37 PPIF ADARB1 SACK1D MKI67 TPI1 TMEM63A CENPM KIFC1 GGCT TMEM106C ZBTB18 CDC14A DUSP4 BUB1 ACAT1 ANK3 DNAJB11 DYNLT2B SAAL1 BRD1 HELQ ITGAE SPC25 SLC1A4 SCLT1 ZNF555 BSDC1 ANP32E SPIRE1 ZNRF1 MICAL3 RPA3 MYBL1 TNFRSF9 H4C9 KIF7 KIF20A CASC3 ZNF398 TOX2 PSMB1 LMCD1 XXYLT1 STOML2 DNAJC9 PRR11 BCCIP TMEM242 YWHAE SHMT2 CCNE1 MYBL2 CDKN2A UQCRC1 KIF4A DSEL SLC35E2B DEPDC1B HNRNPD WSB2 TOP2A MCM7 SLCO4A1 EXOSC9 TUBB CCNF MRPL28 NANS MAIP1 CENPE TPX2 PFDN4 TEDC2 DBNDD1 TAF1 SYDE2 YPEL4 TP73 SMIM10L2A OIP5 SPSB1 PYCR1 MYOM1 SLC27A2 CDKN2C ANLN GOLGA3 CENPP PHLDB1 BRIP1 PCDHGA6 RAB38 CDC45 VDAC3 PTTG1 PKMYT1 WDR62 C18orf32 CMC2 ENO1 C17orf107 USB1 UBE2A RAD51 CHN1 GTF3C6 FGF9 ISG15 EPSTI1 OBSCN DHCR24 RCC2 MLH3 SLBP MTHFR HLA-DRB5 AEBP1 PDGFB CBX2 DCTN6 PRDX1 CENPX AKT3 XRRA1 RYK PSMB3 PATJ ARPC3 HELLS DIAPH3 CDK1 PUDP POLQ TUBB4B CDC6 RTCA E2F1 ETV1 RUMY2 ZFYVE9 KCMF1 CHCHD3 NUMA1 KIF2C HAUS1 CDCA7L GTF2IRD2 DNAJC6 HMGB3 PARPBP CNOT12 SPC24 TCF19 CABLES2 GINS4 ZFP62 RAD23B NEK2 ATP5F1C CRTC1 SIPA1L3 FKBP3 RBBP8 IL18R1 SNX15 CKS1B SLC38A5 KNSTRN TBC1D7 LAP3 LRATD2 PHLDA1 ING5 NDC80 LMO7 HDGF LDLRAP1 TIMELESS NLRP6 RAD54L MGA PSMB10 NFRKB ZNF285 DBI RCC1 POMP AKAP6 PDIA6 MSC MELK SHANK1 HNRNPA2B1 NUP37 ACOT7 ZNF510 LRRC59 FCGBP ZNF274 MLH1 PRAG1 ZNF268 PSMA1 RAI1 TXNDC17 E2F2 COX7B TROAP TNFRSF13C DERA ASB1 PPP1CC CDC25A MTFR2 APOBEC3B ORC1 CCNB2 STMN1 IL7R PDE9A ANXA5 HROB MYO7A UBE2S ROBO1 NUSAP1 POC1A SCD GCAT ZNF630 NFX1 GATM TUBG1 CEP68 FBXO5 GINS3 DOCK7 LOC102724250 CDCA8 TSPAN14 IFNG POLE2 MCM5 PKD1 TRIM59 ZNF347 SLC25A5 WDHD1 RFC4 COPRS BBS2 CDAN1 ALYREF KLHL36 RBBP7 ORC6 ZNF382 DSCC1 EIF4H ZFP41 NCAPH BAK1 DTL GINS2 CENPF HOOK1 CDC123 SHCBP1 CD38 DPP3 CBX7 ZNF677 RANBP9 VDAC1 CHAF1A UBE2T ZNF550 TEX30 BZW2 CCT8 SMIM43 TUBA1C CDT1 CIP2A CENPA ILF2 BARD1 HMGB1 PAQR4 E2F8 ZNF525 CACYBP ZNF202 NRM PPM1G RTRAF FEN1 FHL2 MBD1 BRCA1 HMMR NASP BAIAP3 HNRNPLL ZFP3 H2AZ1 CD70 PSMA7 FANCI ANAPC15 HMGA1 PSME2 GNG5 CCZ1B ZNF549 SMS SNX4 ZNF506 AURKB RFC2 ZNF160 GIPC3 DDIT4L EXO1 CEP55 PPP1CA GARRE1 RRM2 ZWINT SHMT1 PLXNA1 DONSON SKA2 DLGAP5 ALG14 GAPDH SKA1 HPDL TPPP CHI3L2 NBPF1 ASF1B REC8 KCNK5 NT5E MACIR SDK2 NME1 CAND2 ZNF397 P3H3 NFXL1 EVC RECK TFDP1 CHEK1 POLA2 PCNX2 DBF4 CNTNAP1 FOXM1 TSPAN18 LXN DSN1 CENPW CHAF1B H1-2 BLVRA MPHOSPH8 RFC3 TTC9 NDUFB3 ANXA2 TRMT44 ZNF136 ZCCHC14 SPART UHRF1 TRIP13 FHIP1B ACACB ICA1 PSMA3 PDCD1 COX8A NT5DC2 KIF18A ZC3H6 SSBP2 PSMD14 STIL AP1S1 LSM3 KIF3A ATP5MC3 TPGS2 ZNF541 KCNC4 ETV7 PAICS EZH1 DCUN1D5 CENPU MCM6 TUBE1 SEMA3G FYCO1 ESCO2 CEP15 ETFA NUF2 ATG10 LTBP2 ZFP28 SLC25A3 SUB1 JPT1 ZNF84 HJURP ZMYND8 H2AX USP19 RACGAP1 TK1 KIF15 CDCA5 KIF23 EFHC2 ZDHHC11B BMAL2 GLRX3 MINDY1 YWHAQ STXBP1 NBPF3 PPM1K CBX3 DIP2C DHFR MTHFD1 VRK1 EBP RNF216 WDR76 PSMD2 RFC5 MPDU1 SPATS2L CDCA2 GMNN MND1 MAPK11 CDC20 HIGD1A SNRNP25 CENPH SPAG5 ITGA3 TIRAP TICRR LMNB2 REXO5 ZFP14 HEMGN CENPN MCM4 RNASEH2A RNASEH2B HNRNPAB SAPCD2 TTK UBE2L6 PSMB8 CXCL13 PSMA4 PCK2 LMNB1 NCAPG2 RMI2 BCAT1 CBFA2T2 MYL6B DEPDC1 CKS2 UBE2D3 PHGDH TYMS CKAP2L MCF2L STXBP4 SLC29A1 SNRPD1 CHEK2 CTNNAL1 RPAP1 CASP4 FANCA C1R AK2 PSMB6 CASP7 SNRPE RPL39L MZT1 BEND5 GGH

Column: EMS85150-supplement-Supplementary_tables.xlsx-Table_8_single_cell_clusters-gene
Caption: across an initial cohort of 55 patients treated with sICB (n=40) or cICB (n=15, **Supplementary Table 1**)
Genes (490): RNF166 TSEN54 RPS21 EMP3 APMAP SYNE1 RPL30 TCF7 NDUFB11 ACTN1 PSMA7 B2M IFI27L2 AQP3 DDX5 ASCL2 TPM4 BIN2 CHST12 TESPA1 CMC1 SPN PPIA RPS16 TRABD2A SYNE2 HMGB1 RPL21 CD99 TMEM50A CD7 ACTN4 CASP1 PPP1R18 H2AZ2 ADAM8 RAB27A PTPN22 ADGRE5 CLIC1 PXN SUB1 PLEK STMN1 ZYX ARPC3 ATP5MF ZAP70 IFITM3 COTL1 SNRPG SASH3 ARPC2 EIF3E SLC25A5 TXNIP EIF4G2 GZMH NOP10 COX8A RORA SH3BP5 PSME2 IDH2 PSMB8 CD52 CTSC FBXW5 NFATC2 NKG7 UQCRH NHERF1 ZNF683 CD8A ACADVL SELPLG RPS10 CD320 LDHB ATP5MC3 PRF1 ATP2B4 CARS1 ZFP36 PTGER2 SRGN CYTH1 YWHAB CDC25B CLTA OSTF1 THEM4 PTMS RPL38 RPS6 EEF1A1 RNF125 EIF3L YWHAQ UBC PSME1 CD69 RPL37 MZT2A CX3CR1 SRSF2 PLAAT4 ANXA1 CXCR4 TMED2 S1PR5 CLEC2D LAMP1 ANXA6 ITGAL ID2 DGKA FERMT3 ST13 PASK ACTB MYO1F PATL2 RUNX3 RGCC PIK3R1 ARL4C CD47 SIT1 HMGB2 NOSIP ABLIM1 TBX21 ITGB2 FCRL6 AIF1 TNFAIP3 DUSP2 ATP5MC2 CD164 AHNAK TIGIT NDFIP1 GPR65 LGALS1 FCGR3A LDLRAP1 CDK2AP2 CYRIB LEPROTL1 EEF1B2 RPS23 CLDND1 MYL12A ABRACL NDUFB9 RPL10 GLUL S1PR4 PPP2R5C RACK1 LSM2 PIK3IP1 CKLF BTN3A1 RPL9 SARAF EEF1G RPL11 BZW1 CD300A CAPN2 CAMK4 PTPRC TPM3 RASAL3 TTC38 RPS25 KLRB1 COX7A2 IL7R OPTN RPS4Y1 CALR PSAP JUNB KLF3 IDS RPS14 RPS12 RPS28 LEF1 PRKCH PCED1B SATB1 EOMES HCST PFN1 RESF1 SPSB3 SLC25A6 GNLY FYN CYFIP2 CD247 ISG15 PRDM1 CISH GZMK SH3BGRL3 ARL6IP5 ARRB2 TSC22D3 KLF2 RPLP1 WDR1 CFL1 RPS5 RPL18A RTRAF DYNLL1 UQCRHL HSPA5 TNFRSF1B FLNA ITGB1 UBE2L6 S100A11 TMSB10 ITGA4 PDCD4 TAPBP ARF1 SERPINB1 RPL39 SH2D2A H3-3B GLIPR2 CAST TXNL4A LSP1 HSPB1 RAB37 CD3G RPS18 GZMM KLRG1 PIM2 XBP1 TIMM10 HERPUD1 IL10RA CAP1 THEMIS RPL12 GIMAP7 PSMD8 PTP4A2 ABI1 SLA2 MYBL1 MATK RPL13 UCP2 PTGDR MYL12B VASP CCDC167 LITAF CTSD TPST2 ARAP2 NELL2 RPL8 ZEB2 CCR7 NCR3 ZBTB38 ELOVL5 RPL4 CASP8 GNG2 PSTPIP1 DIP2A CST7 SPINT2 BTF3 BATF ADGRG1 CD74 FGFBP2 RASSF1 MT1E RAP2B ATP5MG HOPX CD2 RBM3 MSN IFITM2 OXNAD1 SAMD3 CD55 NOP53 RNF149 SYTL3 GBP5 RIC3 RAB1B MYC STK10 CYBA PSMB10 FABP5 CDC42 TIMM8B DNAJB6 TMEM123 TGFB1 PLEKHF1 EIF5A TCIRG1 CLEC2B ARHGAP25 PARP8 HSP90B1 CCL5 SNF8 EFHD2 ITGB7 CTSW GZMB PPP1CA TC2N IFITM1 BEX3 RPL18 SELL CD27 SYTL1 CD6 MAP3K8 ZFP36L2 H4C3 DUSP1 RPS6KA1 ACTR3 SCP2 NBEAL1 RPS26 EIF3F SUN2 RPL10A CSTB P2RY8 RPL32 SNRPD2 DDIT4 DOK2 PYCARD RPL7 TAP1 GMFG EEF2 RPL36 C1orf21 IL2RG MT2A MRPL51 LDHA GYPC CCL4 RHOA WIPF1 BTN3A2 ELOB STING1 UQCR11 PRSS23 S100A4 RCAN3 RABGAP1L AOAH PYHIN1 PRELID1 SERINC5 TGFBR3 RAN PSMB9 PPP3CC LTB TXNDC17 ISG20 MACF1 JUN CLIC3 FGR EIF1AY RPL34 TBC1D10C KLRD1 RPS29 SYPL1 KLF6 ARL5A RPL36A RPS8 SIGIRR DSTN RPS2 VIM PAXX APOBEC3G MBP PDIA3 RGS10 ABI3 LY6E GNPTAB C12orf75 ARIH2 YPEL3 TRAPPC1 P4HB SNRPF SPON2 RPLP0 SLC44A2 GZMA DDOST RPL22 GSTP1 COX5A CCND3 ATP5F1E LCP1 LPCAT1 IRF1 YWHAZ DHRS7 CD53 RPS4X PTPN4 CD63 LYAR STOM H2AZ1 MAL SH3YL1 NPM1 TMBIM6 HCLS1 IL32 MYO1G ADRB2 BSG SLC75A1 STAT4 FOXP1 RPS3A AKNA COX6B1 RPS9 DNAJB1 CHCHD2 HIGD2A SH2D1A RPL5 RPL35A RPS13 FLT3LG UBE2E3 EIF2S3 GAPDH DAZAP2 CNN2 PABPC1 C1orf162 TPT1 MZT2B ARMH1 HNRNPDL IER2 MBNL1 SRSF9 COX7C RAP1B PGAM1 PARK7 SELENOT

Column: EMS85150-supplement-Supplementary_tables.xlsx-Table_9_large_clone_genes-gene
Caption: across an initial cohort of 55 patients treated with sICB (n=40) or cICB (n=15, **Supplementary Table 1**)
Genes (234): TAPBP SEPTIN7 MBP RASAL3 ZEB2 SYNE1 BZW1 NELL2 TMBIM6 PRSS23 FLNA APMAP RBM3 CAP1 ALOX5AP LDLRAP1 LEF1 TCF7 GZMA ID2 DHRS7 AHNAK GZMM SASH3 RPS2 LEPROTL1 CYRIB CD27 RPLP0 RPL41 FYN ITGB7 LAMP1 STAT4 CD53 SELENOT PTPN4 IRF1 SRGN CMC1 MYL12B MYBL1 DDIT4 DAZAP2 CTSD TAP1 PLEKHF1 NHERF1 CCL4 CTSC ZBTB38 SLC75A1 C12orf75 ZYX RPL37 PARP8 RPL9 ZAP70 ITGAL AQP3 UBC KLRD1 RPL36A PTP4A2 SELL LDHB NFATC2 DDX5 SH3BGRL3 RPL38 RHOA PASK CAST CST7 NOSIP SAMD3 ZNF683 PIK3R1 IDS SYNE2 RPL32 CD8A GZMB CD247 RPS13 ARF1 CD99 FCRL6 KLRG1 CCL5 PATL2 EEF1B2 ANXA1 SYTL1 ITGB2 ACTR3 SPSB3 KLF3 RCAN3 MATK CAPN2 TNFRSF1B PRF1 RPS6 NKG7 SYTL3 DNPH1 PAXX CD7 OXNAD1 C1orf21 IL10RA RPS3A NBEAL1 RASSF1 RPL12 ADGRE5 B2M TGFB1 IL2RG RPS8 RPL39 TMED2 TTC38 FGR COX7C CCR7 RPS28 PTPRC SRSF2 ANXA6 CALR BATF YWHAQ SUN2 CLEC2B RPL36 RPL13 CASP1 RPLP1 PYHIN1 TSC22D3 CX3CR1 XBP1 CHST12 PDIA3 H4C3 GZMH EFHD2 MYC HOPX RORA GPR65 STOM CCND3 RPS5 HSPA5 SH2D2A AKNA RNF166 RAP1B RPS15A RPS29 TPT1 BIN2 RPS10 ITGB1 PGAM1 RPS21 ABI3 LITAF ZFP36L2 PRKCH TGFBR3 LSP1 MYO1G TNFAIP3 RPL7 TXNIP APOBEC3G GLUL IER2 PLEK LGALS1 SPN GNG2 SCP2 TSEN54 DOK2 ACTB GYPC MSN RPL34 LCP1 P4HB RPL22 PTGER2 GSTP1 DUSP2 PXN RGS10 RUNX3 FCGR3A ARAP2 HSP90B1 RPS6KA1 BSG MYO1F ISG20 LTB SPON2 FGFBP2 RPL37A GNLY S1PR5 MZT2B CDC42EP3 HINT1 DSTN S100A4 CTSW CD6 PRDM1 MT2A RAB27A AOAH TPST2 FBXW5 TBX21 YWHAZ GBP5 HERPUD1 ZFP36 ADGRG1
